Paper: PMC11522305
Gene lists read by software from the paper's tables and supplementary files (Rummagene). Names were converted to human gene symbols, whatever the organism studied; row order is not kept.

Column: 41598_2024_77758_MOESM1_ESM.xlsx-Supplementary_Table_S3-Unnamed_5
Genes (7): FCGR2A ATXN2 PLCG2 BACH2 TNFRSF14 CD40 IL2RA
